Paper: PMC13725344
Source: Rummagene, which extracts columns of genes from supplementary tables. Genes are given as human symbols even where the study used another organism, and not in the table's order.

Column: cd-25-1355_supplementary_table_1-4_and_6-13_suppst1.xlsx-S_Table_4-Unnamed_1
Genes (41): CARD11, IDH2, SRM, HLA-DOA, MYD88, ATR, CHEK1, ITGA5, RBL2, ILK, CAPG, RASSF1, SQLE, RPA1, CYP2E1, HDAC1, CX3CL1, CDKN2A, ANAPC13, ACVR1B, RPS6KA3, CXCL1, CCL5, FGF19, EEF1E1, CYB5A, IL2RA, MET, SRSF2, JAK3, IL18, CBL, HSPD1, TNFRSF12A, IFNGR2, CHUK, ABL1, TRIM28, NPM1, IDH1, VEGFA

Column: cd-25-1355_supplementary_table_1-4_and_6-13_suppst1.xlsx-S_Table_8-Unnamed_1
Genes (42): CXCL1, CCL20, CXCL5, IL2RA, CYB5A, IGFBP3, CX3CL1, PDGFRA, MYD88, IFNGR2, VEGFA, CCL4, GADD45G, IL10RA, CHUK, CBL, RBL2, CCL14, MET, IL18, SRSF2, CXCL9, JAK3, CCL15, CXCL11, TGFB2, HLA-DOA, CXCL14, CCL5, TNFRSF12A, EZH2, CXCL2, LIFR, CXCL16, IDH2, BCL2, SQLE, GNA11, CCL18, ILK, FGF19, JAK2

Column: cd-25-1355_supplementary_table_5_suppst2.xlsx-Normal-comp_1-gene_symbol
Genes (303): DPM2, ATE1, LEPR, AMFR, ARRB2, GDPD3, SH2D2A, TMEM255B, VAV1, MLLT1, COG8, ATRIP, TMEM209, SPPL2A, PCYOX1, AKAP6, TATDN1, PLA2G4C, RNF25, GXYLT1, SUGP1, SLC7A2, HRAS, KIF7, ARHGEF2, MR1, ADAM8, CDKL5, POLA2, PPAN, ARL16, PRKRIP1, PGRMC1, LPP, TSHZ1, AIF1, PLG, SCN1B, CLDN9, PLEKHH3, LY96, RENBP, PRPF31, DDX56, FTCD, ARAP3, CDC25B, ST6GAL1, RASA4B, SLC12A7, FZD5, SLC44A1, RRM1, ARHGAP4, CEL, DCAF7, PTDSS1, BRF1, PPCDC, PHYHIPL, HAPSTR1, NOL3, KLHDC4, CYTH4, LMNTD2, ZFYVE9, SH3BGRL3, BPNT2, SLC30A4, WDPCP, PRR5, GTF2A1, CPD, DCST2, MEST, SLC4A4, SEC62, TNK2, SLC35D1, OPN3, DIPK1A, ROGDI, PLEKHO1, TMCO1, ATP11B, EVI5, LRPPRC, PRPF19, FERMT3, TLCD4, KCND3, HOMER3, CPT2, MAP10, PLA2G12B, SLC25A35, PYCARD, NNT, RBM15B, TMEM237, CCDC137, HS3ST3B1, ZBTB17, C1orf159, DOK2, TMEM44, PRR22, SNX7, DOCK6, TMEM192, SERPINB6, SLC49A4, NDUFS2, TMSB4X, LAPTM4A, IMPDH1, SPI1, EIF2AK2, ERC1, HCLS1, ASPH, ADCK1, PANX1, RGS10, PICK1, GPC6, PDSS2, TRIP10, TLR3, STAC3, OXLD1, NAGK, LILRB3, CDH2, EXOC3L1, TACC3, CIAO3, TSSK6, GJB1, AKAP8L, CRACR2B, SLC16A2, FAM50A, SOWAHC, HNF4G, ANKRD13D, C1orf162, ZNF92, SCARB2, ZNF205, USP1, FBXW2, SPATS2, CDS2, PTPRK, COMTD1, TEX261, TNRC6B, SUCLG2, SGPL1, TMEM91, ZNF467, TM2D2, PVALB, CLBA1, NUDT4B, EGFR, PARVG, YIPF4, MRPL53, CYP7B1, RPP25, ARHGAP45, NOSTRIN, IKBKG, NPDC1, SCX, SLC25A45, FASTK, NRGN, MIIP, DOLK, CRYBB3, BIN2, TGOLN2, RASIP1, CDC37, ATRN, FXYD5, AP3M1, SPG7, EGFL7, KCNK6, ABI3, TMX4, PLS1, HSD17B11, ERLIN1, USHBP1, KPNA4, HACD3, ATP6V1D, RASA4, FCHO1, PAXX, CHEK2, APP, NFE2, FBF1, PERP, GMPPA, SLC4A3, TMEM123, BEX4, GGTA1, WARS1, FBXW11, ASXL2, PANK3, NAA10, DPY19L1, NUBPL, CCDC88B, CHPT1, PTPRG, TMEM245, C20orf204, GABRG3, MIMS2, RRAS2, KIF19, RBP7, MCOLN1, ADAP2, ERLIN2, SLC7A6, TCIRG1, CDKAL1, LST1, NLRP1, AHSG, RBCK1, REPS2, MYO1F, ZNF688, NXF3, CALY, TMX1, PLK5, GNPDA1, HMGXB4, HCK, LAMP1, SURF4, PTGDR2, MYH3, GC, RAB22A, HBS1L, ST7, BLVRA, PLEKHA5, APBA2, ZMYND10, LTK, USF3, P2RY11, PEX13, CSF2RA, RAB43, SPINDOC, SERBP1, GBGT1, TMEM74B, FAM186A, ALG1, MBLAC2, YIPF5, CAB39, ALDH5A1, SMG9, TIPE2, MED15, PNO1, TMEM109, HID1, SNRPA, FGD3, IARS2, B4GAT1, PRMT2, ABCA7, TSC22D4, SNPH, UFSP2, SALL1, LGALS9, FIGNL1, TMEM59, SF3A1, CDC50B, UCP2, CARD9

Column: cd-25-1355_supplementary_table_5_suppst2.xlsx-Normal-comp_3-gene_symbol
Genes (270): RBCK1, MARS2, PSORS1C1, ENOX2, B4GALT6, HIP1R, CEL, CNKSR1, CCDC126, ZMYND12, DRC4, ZNF16, BICRA, CACNB1, LENG9, URB2, RHBDF1, SCAND3, RASAL2, RDH14, HEATR3, SPATS2, CLIP3, TOX2, MPG, PTGR2, VANGL1, PHF21A, PLPP4, CABIN1, CYTH2, SLC4A11, CCDC24, CASZ1, WDR91, CHD3, THTPA, SP5, YEATS4, BTD, PTPN14, TMEM102, TMEM175, GPSM1, MID2, KCNIP3, GMDS, QNG1, BRI3BP, TMEM185B, ODAD4, SMYD3, SFI1, PIGV, ZNF783, DENND6B, RNF14, ATXN1L, ALYREF, TECPR2, PIGF, HES4, FBXO45, YIPF3, MAPK15, COPS3, B4GAT1, CTC1, TERF1, XIAP, GSTCD, ZNF653, CFAP251, CCHCR1, SH3GLB2, TMTC3, GCHFR, GPRIN2, ANKMY2, MAP3K14, LPAR2, NGRN, ARHGEF25, ISYNA1, PRDX2, IDUA, MPV17, TPRG1L, PTP4A3, FBXL3, MANEAL, ANXA10, CHPT1, KCNH3, ACVR1C, LAMA1, BID, RAPGEF3, HFE, ABHD17B, EBPL, LAPTM4A, TMEM91, ACOT4, ACAT1, ZMIZ2, OBSCN, CYP2E1, APC, FAR2, LMCD1, TARS2, GLRX5, PCGF2, SLC4A3, SAPCD2, PSMD8, P2RY2, PRRG2, UTP25, CCDC196, NXT2, SLC28A3, MIGA1, GLI4, NFATC2IP, UBE2W, EPS8L1, CLCF1, CBLB, ANXA8L1, SYNGAP1, TLNRD1, UHMK1, CERS5, GJB1, VSIG10L, ANKRD35, GMEB2, SMIM1, AFG2B, ARRDC2, DGKA, PCBP3, MAOA, SCMH1, CORIN, UTP14C, GON4L, NUAK1, UNK, DLG4, TXNRD1, RHPN1, TWNK, MED15, POLH, NKD1, FADS6, EFNA4, LRFN4, CRADD, TPST2, SLC31A1, SCTR, ZSCAN29, KIF1B, PPOX, VCF1, ZNF775, PRDX4, NTAQ1, STAT6, GYS2, CLDN23, MRPL45, FSTL3, PPIL2, ABCC1, COG6, IGFN1, NVL, RASGRP3, GNG5, SLC38A6, RBM41, GABBR1, NUP93, TBKBP1, SERINC5, GPAT2, DOC2A, AGBL5, TIGD1, AFAP1, BTNL9, AMMECR1, PHLDB1, ENO2, CEP131, GOLGA7B, NEK4, TRIM45, MRPS12, ZNF83, ZNF496, C8orf33, UBQLN1, ANO9, GPRASP2, MRTFA, NFATC1, MRPS30, C11orf21, MAGED4, OSBPL3, ZFPL1, NSMF, ABCC10, MDH2, PXMP4, ECI2, VKORC1L1, HIGD1B, GALC, SLC49A4, SDHA, GGH, COPS5, PARD6A, BMS1, SELENOF, EPHB6, KIAA1755, CTRC, ATXN10, PHKG2, PIF1, HSD17B6, ZNF888, NCALD, TRMT1, PDF, NT5DC2, LARP4, MGST3, ZNF134, SDK2, SRPX2, ARHGEF35, ESS2, ZNF526, ANXA3, SUPT20H, ZBTB39, ACOT9, JAG2, FYRD1, SPCS1, ATG4A, POU5F1, PDZD4, HLCS, DMKN, EPOP, MYL5, GARIN5A, DCTN4, KCTD14, SRGAP1

Column: cd-25-1355_supplementary_table_5_suppst2.xlsx-Normal-comp_5-gene_symbol
Genes (376): PEBP4, GSTA4, MAU2, PELI1, BAG2, TRIM7, CECR2, ABCG5, CFAP57, HSPH1, TNXB, CES3, HSP90AB1, ADK, ZFAND2A, SOX17, KDM4B, CSRP2, DNAJA1, GPI, SNX10, BAIAP2L2, C2orf72, CGAS, ATOH7, PADI2, CDK18, HTT, ADAM11, HRCT1, ZBTB18, CILP, LTBP4, PCGF3, GLRX, LOXL1, AQP7, CALCA, HSP90AA1, MPV17L2, RHBDL1, MRPL39, MRPS15, LMTK2, CCNH, FOSL1, PLXNA1, TKFC, ZHX3, PIGG, IFT122, LRWD1, ARL4D, MXD1, NCF2, SUGCT, FRAT1, SLC2A3, ERP44, TMEM94, C5AR1, ALDOB, QPCT, ADGRG2, H2AX, FRAT2, DNAJB1, S100A8, EIF3J, SLC11A1, DNAJA4, BTG3, DIRAS3, COL1A2, ZNF880, BNIPL, PDE1B, FKBP10, FOXC1, SFT2D2, DBH, ACOT12, SSB, SERPINF1, RABEPK, BCL2L10, SKAP1, EIF4A3, EMC9, EIF2S1, RGS11, ZNF517, GNAL, NFKBIE, COL23A1, MRPL36, INTS1, ALDH1B1, LILRB3, METTL27, EFCAB12, ABCC5, CCDC120, MROH2A, NFE2, TARBP1, ACAT2, HSPD1, TRERF1, VNN2, MTOR, ZNF544, MLKL, FKBP4, EID1, NEU3, BAG3, IL33R, ZNF587, ZNF267, RND1, CUL9, BDH1, RNF34, KHDRBS3, GGACT, CHORDC1, TMEM70, SLC16A11, UBB, FCGR2A, GLRX3, TNNI1, MEFV, PGPEP1, CDC42EP3, FPR1, ERBB3, SMAD3, MNT, STX1B, FAM219A, FCGR3B, TRIM55, AQP9, PALD1, PLAA, PPP1R15A, PMAIP1, SGPP2, PKD2, AURKB, BCKDK, LYN, PELI3, NT5DC3, STIP1, ZCCHC24, CKS2, FFAR2, GCN1, ERG28, DEFB1, TCEAL9, STIL, CACYBP, ENTPD6, MRPS22, TMEM97, TBC1D16, NUDT5, PLEKHH1, BCL2A1, UBC, PAIP1, TTLL7, FBXL19, FDFT1, RASL11A, TTC7A, GCA, ATF3, CBR3, GDI2, NEURL1B, TMEM208, KCNE4, DEFA1B, GLA, SLX4, NDUFB5, BEST1, HSPA4, ADM, AHSA1, RAPSN, IGFBP1, BCAS2, MNDA, PCNT, BMF, LSM2, TSC22D1, IER5, SDHB, FMOD, OLA1, H4C9, RERE, ECHS1, COG4, CGN, BAHCC1, ZNF70, SELL, C1QTNF7, NSDHL, HSD17B13, HSD17B7, HSPA1A, CPT1A, VCAN, SERPINA12, B3GNT5, PKLR, TREM1, RPP40, AFDN, THRSP, C3orf18, COL5A1, ERRFI1, TSPYL4, ACCS, ZBTB47, ZNF275, ULK2, IP6K1, ADCY6, MYCT1, ADPGK, ATP5PD, ZNF532, CTSL, RRAD, HCAR2, ZNF813, TLE1, AEN, MSH3, UQCRC2, P2RX6, ASB13, KDM2B, FAM153A, PCED1A, TIFA, TIMD4, ANXA8, MGAM, IL1R2, PLEKHH2, CD55, P3H3, HRC, CLEC18C, ELMOD3, POGLUT2, IDI1, PPP1R13B, PI3, ARHGEF37, XG, BAP1, CENPO, MMP11, TSNARE1, COPS4, ZNF512B, SYDE1, SMOC2, BRD9, TENT5A, CBLN3, RIPK2, HSPA4L, RGS16, RNF122, HSPA8, YWHAE, S100A9, ESRRG, SDCBP, VPS39, MVK, FDPS, CNN3, PCDH7, ADGRE3, ACKR3, FCAMR, FANCI, COL1A1, SRGN, BCL2L2, ARHGAP1, SNAI1, TBC1D2B, KISS1, ADAMTSL5, CUL7, TNFSF9, MEIS1, LILRA5, ALDOC, ME1, NPM2, NINJ1, COMT, MXRA8, CHDH, DEFA1, DHFR, CLEC2B, AKR7A3, PDHB, DCAF16, RGS2, HSPA6, ZW10, CSF3R, CAST, PLA2G7, TNS1, MYBL2, PAX8, GNLY, PLK2, RARG, CXCL5, C21orf58, HSPA1B, SHANK2, TMEM67, CLCNKA, PNMA3, PFN2, NMD3, DDX60L, C2CD2, PSKH1, SLC2A4, HEY1, DZIP1, CMAS, IL6R, SERPINH1, CSE1L, HSPB1, DEPDC1B, ZNF219, LIAT1, VASH1, SLC9A8, CALML6, PGM2, DNAJB4, COX10, PDX1, TRPC1, ABCG8, GMNN, FBXO41, ZNF793, PPARA, ISM1

Column: cd-25-1355_supplementary_table_5_suppst2.xlsx-Normal-comp_6-gene_symbol
Genes (300): ALB, UGT1A9, HSD17B13, ABCB11, MKLN1, NLRP1, LILRB2, C6, TMEM74B, GOT2, L2HGDH, CARMIL2, CYP39A1, ADH1A, FHL1, PCYOX1, SH2D4A, F13B, LTO1, SMC2, VWA8, TMC6, CRIP1, GPSM3, FERMT3, SLC2A2, MIMS2, IL10RA, VAV1, DEF6, PAXX, PLEKHO1, ADH6, KTN1, TRAPPC14, TSHZ1, SH3D19, SMTN, ITPR2, APOL6, NDUFS1, ADGRL2, SCNM1, APOBR, MAP4K2, GBGT1, PDLIM7, SELENOP, FMNL1, ARHGAP5, CPNE3, ST13, UBXN11, CPQ, ARHGAP35, HABP2, DCAF11, HSD17B12, LCP2, GPAT2, SERPIND1, LIMK2, SCN1B, ALDH1B1, LRPPRC, HSD11B1, MYORG, SLC75A1, TDO2, SERPINA5, ST7, THNSL1, JAK3, SH3BGRL3, RARG, IFIT1, VSTM4, ALDH6A1, FMO3, GLIPR2, S100A11, CYP7B1, ITIH2, TAMALIN, ALDH9A1, CORO7, NET1, SLC25A35, CSDE1, KIAA1143, CIITA, ZNF770, SLCO1B1, SCARB2, LTB, TRPV2, CMTM7, KYNU, FABP5, NDUFA13, APOB, DDAH1, TMSB4X, MAP7D1, DIAPH2, VSNL1, DENND3, ARHGAP9, LFNG, METRNL, TPD52L1, SERPINC1, ANGPTL4, CYP4F11, MAOA, LAPTM5, PDE4A, ARPC1B, RASSF7, SLC10A1, SLC39A8, TEX2, FN1, FXYD5, CORO1A, CHP1, DMD, GNB4, TAX1BP3, VPS37B, PRKDC, CSF1, TMSB10, MBNL3, GLS2, IRF1, FXYD6, MIA3, SLC17A1, IFNGR2, FAM110A, ABAT, BLTP3B, HCLS1, CD7, SMARCA2, CMTM3, TBL1X, RASAL3, EMP3, CYBA, PDXDC1, STS, LIMD2, IPO7, LRBA, CD302, ARHGAP4, ARHGAP27, ITGAX, TRPM4, SH2D2A, PLG, BAAT, TOMM70, LRRC58, DMGDH, KANK4, VASP, CSNK1E, RELB, ASPM, SLC37A4, KIAA1191, MYH10, PYGL, TMC8, SH2D3C, FRRS1, SEMA4D, TYROBP, RASSF1, MMUT, MYO1G, IRAG2, HLA-DMA, PDE4DIP, NCF4, ANO6, F5, EGFL7, IDH1, HERC5, TOM1L1, GJB1, EMILIN2, RNF130, WAS, NLN, DHFR, AASS, FGR, PCCB, ALDH7A1, CREG1, RANGRF, MSH3, MXI1, SERF1A, ITCH, CPS1, ARL6IP1, PSD3, GGCX, TMBIM6, SLC16A2, PHPT1, ZAP70, MTTP, ADAP1, PPP1R35, TBC1D10C, GMFG, PSAT1, KCND3, TF, JAML, NCOA4, ST3GAL1, ARMCX6, LPA, NAGA, KNG1, TMEM184C, CCNG1, AQP9, HDAC7, FHL2, OTC, ID3, UNC5CL, SELENOW, HSD17B11, PARVG, UNC13D, MPV17, RRAS, IL1RAP, ADI1, ABCA6, LSM7, ZYX, CNOT1, LAMTOR4, SORD, CBL, AK4, AMOT, ARHGDIB, PRMT2, C11orf96, MICAL1, CMBL, PGCKA1, TRIP6, CSE1L, GPHN, ZFYVE9, DSG1, PEX19, AMDHD1, SLC16A3, PSTPIP1, ADH1B, RABAC1, ANXA1, NBEAL2, SEC62, PIK3R1, LYL1, RIMKLB, SECTM1, DBT, ACAP1, AR, NT5E, APLP2, ARHGEF2, ARSD, ADGRG6, MAP4K1, FGD3, MATK, TANGO2, BACE1, ADCY9, PTPRE, GNPNAT1, SYTL1, PIK3CD

Column: cd-25-1355_supplementary_table_5_suppst2.xlsx-Normal-comp_7-gene_symbol
Genes (272): MAN1A2, ZNF160, INTS4, RAD23B, EHBP1L1, LZTR1, ACAP3, ATPAF1, ZGLP1, LRRC58, CHKB, TBC1D3G, SFI1, ATP5F1A, FZD5, KMT5C, ZFAND3, UBXN11, MROH8, SMG9, SLC30A1, UCN, SRPK3, PEX19, ZBTB17, PRAM1, ARFGAP1, NPEPL1, CXXC1, TTLL3, MANEA, SLC75A1, ARMC10, RABL6, LRRC75B, SLC66A1, KLHDC4, DSG2, NDFIP2, MFNG, FAM193B, CCHCR1, NLRC3, SCCPDH, THOC5, BICRA, INTS3, C6orf120, CCDC47, HARBI1, BTBD1, DTX3, PRR14, NADSYN1, PFKFB1, VPS37B, BRI3BP, DOCK6, ILF3, WDR97, GC, TNFRSF25, PDE4A, CDK11B, FAM50A, DHCR24, PXN, FAM228B, EMILIN3, NIPSNAP3A, MEIS1, MMS19, KIF12, ZNF839, CEP20, IQCE, DOCK1, STX4, NECTIN3, NAA40, RBM5, MCOLN2, ZNF335, PRDX4, PRPS1, INPP5D, C3orf62, FCHSD1, SERPINC1, PACS2, AQP11, AP5Z1, IRF3, MAP4K1, ELMOD3, DNAJC4, ZMYND15, DTX2, MBTPS2, BRD9, CENPT, DAPK2, SLC17A5, KBTBD4, VGLL4, RASSF4, RABL3, MIER2, GGA3, DMPK, PTGDR2, DAZAP1, AAAS, NUP188, ABCB10, DENND2A, TMED1, GPR146, PPM1D, ESD, GLRX5, SDC2, RIN1, RECQL5, BRPF3, MICALL2, FAM193A, DEF6, CIZ1, NUMBL, VIP, KANSL3, VARS2, GYS1, AGER, PSME2, MRPS28, DMAP1, PLGRKT, SELENOF, ZNF333, NLRP1, MBLAC2, TJAP1, RRP36, NBEAL2, PDXP, SH3BGRL2, NUDT15, TOMM70, SLCO2B1, FHOD1, ARHGEF25, DENND4B, LPCAT3, PIGT, DARS2, GSTA1, ZNF76, CRTC1, LEMD2, TCEAL3, NEU1, ST6GAL1, SDC1, MAP4K2, NPIPA7, CCDC159, TTC21A, PDLIM7, CPB2, PHB1, CROCC, NAT14, TRAF1, CD81, POU6F1, CUL9, SPPL2B, GLUD2, TUT1, CBL, ABHD11, SLC39A9, ROBO3, ACVR1, APBB3, IFNAR1, PXMP2, AMY2B, INHBC, SLC25A45, PIK3CD, ANKS3, TMED2, RNF139, MTDH, AFF3, ZNF133, SURF4, SLC12A7, UNK, C2orf92, YES1, INPP5E, EME2, ASIC3, RGL3, CANT1, PPIL2, SH2D3C, PROS1, ADCY4, EIF3A, ZNF18, ZNF707, POMT2, MICAL1, GNE, PCYOX1L, NDUFB5, VSNL1, TRMT1, POLR2J3, NOTCH1, SMIM12, MRPL15, SH3GLB2, WFIKKN1, PGM1, C14orf93, TBC1D3C, MPP3, ARHGEF1, ZNF419, PGK1, PNPLA7, INAFM1, ABHD17B, CHPT1, PDE1B, HACD3, GHRL, PCCB, ABTB1, RASAL3, MED15, ATP5PB, RBM6, NHERF1, SMPD4, KATNIP, CHKA, PEX3, GHITM, SMG6, DGCR8, ACO1, ETHE1, FBXO22, TUBG2, GON4L, PLS1, ANXA2R, PRKRIP1, OXLD1, PCBP4, DCAF15, GGA1, MARK3, ATOSB, MAPK12

Column: cd-25-1355_supplementary_table_5_suppst2.xlsx-Peritumor-comp_3-gene_symbol
Genes (412): IGFBP4, SDHA, CPEB3, SRPK1, CLTRN, ACSL5, HS2ST1, DYNC2I2, GLB1, FN1, CREG1, MCM7, TNKS2, CORO7, MYD88, C5, SALL1, FDX2, ERLIN2, FGA, PRRG1, C1R, BCKDHA, KLF3, CMAS, CPN1, SERPING1, NUDT1, ARPC1B, GDA, DIAPH1, HP, C9, PI4K2B, PRKAA1, AP5Z1, ADK, TMBIM6, APOF, AGTR1, PAXX, SH3GLB2, HDAC10, GLS2, MSRA, PSD3, OTC, ITIH2, PIDD1, CSMD2, AGMO, POLR2C, SERPINA5, RDH13, UBXN8, FBXL19, ALB, FAAP20, APOL6, PJA2, F5, CHKA, SLC39A14, SERPINA6, KALRN, HPX, LSM7, PGRMC2, CSNK1A1, GFM1, C5orf15, FAM8A1, UGT1A9, LPCAT3, SCP2, CTBS, HAUS7, WDR72, SERPIND1, IL6ST, PCP2, SARAF, PRMT9, TFR2, DECR1, HERC3, LACTB, NDFIP1, KCND3, SHMT1, BKGD, ZNF580, FMO4, ANKRD28, ACMSD, GOT2, FYN, GHITM, TAT, RAB11FIP4, OSBP, CFH, TECPR1, FGG, MAPK11, GCSH, PGM1, SCAMP1, F2, IRF3, SPRN, SPTLC3, TEX2, DPY19L1, CD4, PLGLB1, HAO1, SCFD2, HSPA9, NCOR1, ESRRG, C3, LZTFL1, SERPINA11, ERGIC1, SLC22A10, C2, CFHR4, SRD5A1, STX4, CNIH1, PHYH, A1BG, GNPNAT1, CPED1, FZD5, PLS3, XG, CDC42EP5, PIK3R1, ASPH, ANO6, TMEM254, GREM2, ALDH1B1, AHSG, FASTK, PCCB, ATPAF1, NDUFS1, TMEM176B, SFI1, CCDC25, APMAP, CDC25B, ATG4B, ENAH, HEBP1, SPPL2A, COX11, RHBDD3, ANGPTL3, HERC4, JOSD2, PCCA, FRRS1, PCBD1, SEC63, CMTM6, ZRANB1, ITIH1, SLMAP, SERPINA10, ACAP3, TF, LAP3, EIF5, RDX, MCC, F10, CDC14B, NECTIN3, ZDHHC9, ATF6, SCNM1, RRAS, TDO2, PDIA5, MMAA, ALDOB, POGLUT2, MAOB, TMEM45A, ALDH2, ST13, CD164, NUDT4B, SLC37A4, SOWAHB, MTHFD1, CYP1A2, PEX19, CRYZ, AASS, GIGYF1, TRUB1, CYB5D2, PPAN, ACAT1, SLCO2B1, GJB2, TDRD15, SCARB2, UGP2, PDLIM5, L2HGDH, SEL1L, INAFM1, FAXDC2, CLU, ARFGAP1, GLCE, PON3, USP28, PLG, NKIRAS1, CROCC, TLCD4, PLEKHA1, SEPHS2, TRAF2, DOCK6, MAN1A2, TUBE1, TSPAN6, LMBRD1, SARDH, ZNF653, XBP1, RNF169, SECISBP2L, PRKAR1A, UQCRC2, RAB2A, IVD, MAT1A, MRPS28, PCDHGA10, C1orf115, ZMYND12, GNMT, GPLD1, PCSK6, TFPI, SULT1B1, FERMT2, C4BPA, CNDP1, CPN2, FBXL17, BZW1, ATE1, UGT2B10, HRG, LHPP, SMOC1, DPY19L4, GPSM1, PRG4, RMDN2, PDE12, IP6K1, FH, UGT1A4, CUEDC1, GRHPR, IL18R1, RPLP1, APLP2, SELENOF, RETREG1, GOT1, CFI, BTD, GIT1, HABP2, SLC7A2, PCYOX1, CYP4F11, SETD7, GFM2, FLVCR1, ARHGEF12, KCP, BTBD16, PHPT1, ALDH9A1, PAPSS2, CYP27A1, SLC10A1, LARP4, SERPINA7, BPNT2, F9, METTL15, SIAE, ROBO3, KLF12, TRAM1, EVA1A, PIK3AP1, MANEA, ECHDC1, GC, HSD17B13, CHAF1B, MET, RNF130, TMEM123, CD81, CES2, FHIP2A, WHR1, PLGLB2, F7, RGN, TMEM184C, VWA8, WWC2, SC5D, DDAH1, CABIN1, AGT, ADH1A, TNFRSF25, AK3, PRXL2A, CYP39A1, TMEM33, CLPX, ENTPD5, STEAP3, C1orf159, SLC17A1, AMFR, SLC31A1, TMEM176A, CAPS, BRD9, FAM107B, SUCLG1, FGB, KNG1, SOWAHC, APCS, NUBPL, SERPINA1, INTS1, SLC22A9, HEPACAM, RBP4, C1QTNF12, IL3RA, HNMT, HSD17B12, AKR7A3, GHR, FUCA1, CTH, HBP1, ARFRP1, IFNAR1, SH3BGRL2, SH3D19, BMPER, PAIP2B, PID1, ACO1, VTN, SERPINF1, VPS36, DDX18, PKLR, PARP9, MBD3, GABARAPL1, CP, ADGRL2, TTPA, SUCLG2, GGA1, CLDN1, C8B, OBSCN, LONP2, NAALADL2, SEC23A, TACC3, SLC35E4, IL1R2, LTBP3, TSPAN31, ETFA, MGST1, ERP44, CYP4F2, KIAA1614, BOLA2B, SERPINC1, ANXA7, MCRIP1, AGPAT5

Column: cd-25-1355_supplementary_table_5_suppst2.xlsx-Tumor-comp_2-gene_symbol
Genes (167): ACLY, ZNF770, UGDH, CEP55, ZNF431, TRIM16, CPNE3, CXCL5, H2BC21, CDK14, CYRIB, SULT1A1, ATP6V1H, NEK4, UGT2B11, ABCC1, MMP12, HNRNPUL1, LAPTM4B, ARPP19, RFTN1, PDK1, TPD52, TRIP13, SLC41A1, STT3A, SET, GLB1, NAV3, CDCA7L, SPAG1, SRPK1, CALU, DDX21, YARS1, FNDC3B, FADS1, KPNA2, TKT, ICAM1, CHUK, MTDH, OSMR, TSPAN13, TMEM45A, CLIP1, PRKDC, OSBPL3, PAG1, TMCC1, TXNDC5, ENAH, RIT1, CKAP2L, RIPK2, GPR180, SEC24C, ZNF253, ATP11B, MAP3K2, MCM4, B3GNT5, SULF1, ASPH, EGF, CHST11, SWAP70, NDRG2, EDIL3, MTMR7, NCKAP1, SERPINE1, PIP4P2, PATL1, ECT2, CCDC57, GTPBP4, DDX18, PGBD5, ANKRD27, RCN3, CR2, UBXN2B, SGO2, CHMP4C, ZDHHC20, ZBTB41, DDX3X, TRO, CD109, EIF5A2, ARFGEF1, DIRAS2, SLC7A11, HMOX1, DPYSL4, TPGS1, ERAP2, CYP4F12, RAB6A, HLTF, TNPO1, GDF7, RABL3, CRYBG3, TXNRD1, KIF11, FOXK2, RHOQ, STS, PTDSS1, OSGIN2, CIRBP, ARMCX3, THNSL2, CLSPN, TCEA1, CSTA, GSR, TLE2, SLC38A1, NEB, CITED2, YWHAH, SNCG, WASHC4, SHTN1, ZC2HC1A, SLC40A1, SMC4, NXPE3, XPOT, SRXN1, ADAM9, USP32, ANLN, TFRC, DHRS4L2, GULP1, GBE1, SLC20A1, AKR1B10, NTHL1, LDHB, ZNF681, LYN, AKR1B15, DEGS1, INTS8, ZNF688, CLTC, EPN3, PLIN2, NDUFA9, PFKFB1, WNK4, CRYAB, LCAT, ENPP2, TBX18, UGT1A9, LRRC8A, SCAMP3, PEX11G, CDC42, MGLL, UGT1A6

Column: cd-25-1355_supplementary_table_5_suppst2.xlsx-Tumor-comp_5-gene_symbol
Genes (176): TMEM63C, VSIG2, MARK1, TMEM63B, SCAMP5, STX3, CNNM1, SLC25A23, BMP4, OGG1, ZBTB47, C1orf122, RCBTB1, H2BC21, PACSIN2, FBXO27, IPO13, EEIG1, GFAP, TMEM132A, SLC25A34, ABCC10, CAMK2N2, PGM5, MAP7D2, GLB1, COX7A1, LPCAT2, CRIM1, MOSPD1, SPTSSA, BTNL8, NOS2, AMACR, FAM50B, FAM117A, ACE2, PPM1H, CYP2S1, FOXRED2, COL7A1, CLIC5, RYR3, CABLES1, KRT85, H2AC6, LRRN2, FAM174B, TMCC1, NR4A1, ADGRB2, TMEM86A, ADORA1, TBX2, LUZP2, RASL10B, ITGAL, IL1R1, CCDC28B, QPCT, SLC61A1, TSHZ2, KCNJ5, ALDH3A1, HPS4, PTPA, C14orf180, CRYAB, SULT4A1, PARVB, H4C8, ASB4, C1QTNF3, CNFN, TMEM151A, TTC9, STUM, FGF1, GAREM2, C2CD4A, TANGO2, HSPA2, SLC30A2, SLC16A7, TUBG2, GLO1, SHISA4, HAP1, UQCC5, DIRAS2, RENBP, SPAG4, PHLPP2, BNIP5, PLA2G4C, ITGA9, DNM1, SNPH, CRIP3, PM20D2, RNF157, INPP5J, SCN4B, TPCN1, SLC12A1, BTNL3, PFKFB2, MYRIP, ATP6V1H, AARS2, RASGRF1, FGF2, FBXO32, SCUBE2, SESN3, CEP43, TMEM54, GDAP1, UAP1L1, CHRDL2, NDRG4, MOCS1, C3orf18, TNFRSF21, LYPLAL1, CTSB, MMP24, PEBP4, GUCA2B, SAYSD1, BAIAP2L2, SLC35B2, CYB5R1, SLC6A2, TTLL6, LGALS9, MDGA1, LMOD1, S1PR3, TUBB4A, GPNMB, TPP1, TAF8, PNRC1, MAP6, HCN2, DYNC1I1, ASAH2, CYP7B1, TBX4, RHOQ, MAP4, PIK3IP1, TMOD2, EPHB2, GAB2, PLPPR2, ASCL1, TMEM150B, LPIN1, GUCY2C, ALDH1A3, MEP1A, ENPP4, TG, ZNF318, NAGLU, ABHD1, ACSM1, UST, KLHDC7A, TAX1BP3, REEP1, WHRN, SLC22A12, PLXDC2

Column: cd-25-1355_supplementary_figure_5_suppsf5.pdf-0-Unnamed_1
Genes (10): SMN1, PECAM1, CD163, PTPRC, KLRD1, FOXP3, CD4, MPO, CD68, CD8A
